Paper: PMC9249846
Source: Rummagene, which extracts columns of genes from supplementary tables. Genes are given as human symbols even where the study used another organism, and not in the table's order.

Column: main.nxml--Gene
Caption: Val in common glycogen-related proteins, as a first step toward identifying novel glycophagy receptors (**Table 1**)  Atg8-interacting motifs identified in human glycogen-related proteins in silicoSTBD1GYS1GYS2AGLPYGMPYGLPYGBGYG1GYG2GDEEPM2ANHLRC1
Genes (11): GYS2, GYG2, EPM2A, NHLRC1, PYGB, GYS1, GYG1, AGL, STBD1, PYGL, PYGM
